Paper: PMC10944178
Gene lists read by software from the paper's tables and supplementary files (Rummagene). Names were converted to human gene symbols, whatever the organism studied; row order is not kept.

Column: mmc1.xlsx-Table_S8-Unnamed_0
Genes (98): ABI3 ACP5 ACTB ANXA2 ARMH1 ATF3 CAPG CCL20 CCL4 CCL5 CCR7 CD52 CD55 CD69 CD70 CD83 CD8A CD99 CDC42EP3 CDKN1A CEBPD CISH CKLF CLIC1 CSF1 CST7 CXCR6 DNAJB1 DUSP1 DUSP4 DUSP5 ENTPD1 ERN1 FCMR FKBP11 FURIN GADD45G GBP5 GNLY GPR65 GZMA GZMB HCST HMGCS1 HSPA1A HSPA1B ID2 IFI27L2 IFNG IL32 ITM2C KLF2 KLRB1 LAG3 LEF1 LGALS1 LST1 MYO1E NCR3 NFIL3 NKG7 NOSIP OSTF1 PAXX PERP PHLDA1 PLAC8 PPP1CA PPP1R15A PRDM1 PRF1 PRR5 PTMS PTPN22 RGCC RGS1 RPL32 RPS12 RPS13 RPS23 RPS3A RPS5 RPS8 S100A11 S100A4 S100A6 SAMSN1 SELL SH3BGRL3 SPRY1 SYTL2 TCF7 TMIGD2 TNF TNFSF9 TSEN54 UBC ZEB2

Column: mmc1.xlsx-Table_S9-Unnamed_0
Genes (40): ARID5B BATF BHLHE40 CARD16 CCL20 CCL5 CCR6 CD8A CTSW DUSP4 FAAH2 FOXP3 GAPDH GBP5 GEM GNG4 GNLY HES4 HNRNPLL HSPA1B ICA1 ICOS IL32 JCHAIN KLRB1 KLRK1 MAF NKG7 NR3C1 PDCD1 PRDM1 RNF19A S100A4 SAMSN1 TIGIT TNFRSF18 TOX TOX2 XCL1 XCL2
